Paper: PMC2858773
Source: Rummagene, which extracts columns of genes from supplementary tables. Genes are given as human symbols even where the study used another organism, and not in the table's order.

Column: v1.xml-Table_3-Genes
Genes (5): GAPDH MMP8 MMP9 TIMP1 TIMP3
